Paper: PMC7258858
Gene lists read by software from the paper's tables and supplementary files (Rummagene). Names were converted to human gene symbols, whatever the organism studied; row order is not kept.

Column: fmed-07-00174.nxml--Gene_name
Caption: progression, drug resistance, and metastasis, are comprehensively shown in Figure 1 and listed in **Table 1**  Thyroid hormone (TH)/thyroid hormone receptor (TR)-regulated genes and their potential mechanisms in hepatocellular carcinoma (HCC)TGFβPTTG1EndoglinDKK4PINK1DAPK2ELF2miR-214miR-424 miR-503UHRF1STMN1BC200TRAILBimNUPR1miR-21miR-130bKLF9 HNF4TUG1
Genes (10): TNFSF10, UHRF1, STMN1, NUPR1, ELF2, PINK1, TUG1, DKK4, PTTG1, DAPK2
